Gene lists read by software from the paper's tables and supplementary files (Rummagene). Names were converted to human gene symbols, whatever the organism studied; row order is not kept.

Genes (8): ADAMTS5, COL2A1, GAPDH, HK2, HMGA2, IL6, MMP13, MMP3
Column: ijbsv21p1459s1.pdf-1-Gene

Paper: PMC11844298
